Paper: PMC8979529
Gene lists read by software from the paper's tables and supplementary files (Rummagene). Names were converted to human gene symbols, whatever the organism studied; row order is not kept.

Column: IPHB_60_2055090.nxml--Genes
Caption: the most critical genes. The topological parameters of the hub genes are listed in **Table 2**  Topological parameter of hub genesCXCL10CXCL2CXCL1IL-6CCL5CCL4
Genes (6): CCL4 CCL5 CXCL1 CXCL10 CXCL2 IL6
